Paper: PMC3879593
Source: Rummagene, which extracts columns of genes from supplementary tables. Genes are given as human symbols even where the study used another organism, and not in the table's order.

Column: ijbsv10p0073.nxml--Mutant
Caption: protein encoded by Ctnnb1 gene is a transcriptional activator functioning in the Wnt-signaling pathway **3**  Mutations found in the Ctnnb1 geneAATCCTATCGAATATAGATTTTGT
Genes (6): TAT GAA ATM AGA SERPINA1 FLVCR2
